Source: Rummagene, which extracts columns of genes from supplementary tables. Genes are given as human symbols even where the study used another organism, and not in the table's order.

Genes (52): ADAM28 AQP9 BBC3 BST2 CA9 CASS4 CD300LB CD68 CLEC2B CMTM3 CSRNP3 CYP4B1 DNAJC6 DPP6 ESM1 EVI2B FCRL3 GFAP GLIS1 GPR132 GPR85 GRAP2 GZMK ISG20 LGALS12 LRG1 LTBR LTC4S MYO1G NAIP NDRG1 NETO1 OAS2 PDCD1LG2 POU2F3 PYCR1 RAB25 RIN1 S100Z SEC16B SEMG1 SH3BP1 SLAMF8 SLC34A1 SLC9A9 SLPI SOSTDC1 SPINK13 TMEM213 TNFAIP6 ZC3H12D ZNF676
Column: 41598_2017_14314_MOESM6_ESM.xls-交集基因-Table_S5_The_mRNA_expressions_of_genes_with_differential_promoter_methylations_and_mRNA_regulations_in_10_GEO_datasets
Caption: From our TCGA data analysis, we found that in ccRCC samples, RAB2**5**  Dataset 5

Genes (5): ESM1 EVI2B SLC34A1 SOSTDC1 TNFAIP6
Column: 41598_2017_14314_MOESM6_ESM.xls-Sheet1-Gene
Caption: From our TCGA data analysis, we found that in ccRCC samples, RAB2**5**  Dataset 5

Genes (345): ACAP1 ACTBL2 ADAM32 ADCY3 ADGRE3 ADGRG7 ADORA2A AGXT2 AKNAD1 AKR1C8 ALPI ALPK3 ALX1 ANO2 APOBEC3C APOL6 AQP1 AQP9 ASPA AZGP1 AZU1 BATF BMP7 BPIFB1 BST2 C10orf90 C16orf54 C22orf42 C3AR1 C4BPA C5orf52 C6orf132 CA3 CABCOCO1 CARD14 CAVIN3 CCDC181 CCDC33 CCDC71 CCL22 CCL24 CCL3 CCL5 CCN5 CCR4 CD28 CD300E CD300LB CD302 CD5L CD6 CDH8 CDH9 CDK14 CFAP45 CGAS CHI3L1 CHODL CHRM1 CHRNA6 CLCNKB CLDN17 CLNK CLVS1 CLVS2 CMYA5 CNTN6 CNTNAP2 COL5A2 CRMP1 CRYGA CSF2 CTNND2 CX3CL1 CXCR1 CXCR5 CYP2E1 DBX1 DDAH1 DEFB126 DEFB135 DEFB136 DENND2D DLEU7 DNASE1L3 DPP6 DPPA5 DRD5 DSCAM EMB ENTHD1 EPB41L1 EPDR1 ESRRG ETS1 EVX2 EXOC3L2 FAM107B FAXDC2 FBXO40 FCRL3 FERD3L FFAR2 FGF17 FIGLA FILIP1 FLRT2 FOXI2 FOXI3 FRMD8 GALNT13 GALNT17 GALNT5 GALNTL6 GBP4 GCSAML GGT1 GIPC2 GJD2 GLT6D1 GP1BA GPR132 GPR37L1 GRAMD1B GRIK4 GRM6 GRXCR1 GUCA1A GZMB GZMK H1-1 H3C6 HHLA2 HLA-DMA HLA-DQA2 HLA-DRA HMHB1 HOXB3 HOXD10 HOXD12 HRG HRH1 ICAM1 IFI35 IL18 IL1B IL23A IL36G IRX1 IRX4 ITGB6 ITK ITPRIP KCNA10 KCNA4 KCNAB3 KIAA1671 KLF14 KRT40 KRTAP1-5 KRTAP13-1 KRTAP19-5 KRTAP4-8 KSR1 LBP LCE1E LCK LELP1 LGALS1 LGALS2 LHCGR LILRA4 LIME1 LPIN2 LRG1 LRRC25 LRRN4CL LSP1 LTC4S M1AP MAMDC2 MAP1LC3B2 MARCO MCCD1 MCF2L MEGF10 MEIOC MGAT4C MMP17 MMP27 MRGPRE MTMR7 MTNR1B MUC13 MUC20 MUC5B MX2 MYEOV MYH4 MYOD1 NDST4 NECTIN4 NETO1 NGEF NKPD1 NNMT NOD2 NPY NWD1 ODAD1 OPRK1 OR10G2 OR1J4 OR4D1 OR51E2 OR51I1 OR52L1 OR5A1 OR6B3 OR8J3 OR9Q1 P2RX7 P4HA3 PADI4 PAPLN PARP10 PATE3 PCDHB15 PDCD1LG2 PEX5L PFN3 PGK2 PHGR1 PI3 PIK3R5 PITX3 PKD2L2 PLAAT4 PNMA8B PPP1R14A PRDM13 PRDM2 PRLHR PRTN3 PTGDR PTK6 PYGO1 RAB25 RASAL1 RBBP8NL RBFOX3 RCAN2 REG1A RFLNA RGS1 RIN1 RSPO2 RUNX3 S100A3 SALL3 SCNN1A SEC14L3 SECTM1 SFN SFRP1 SFT2D3 SHCBP1L SIGLEC12 SLAMF8 SLC25A2 SLC39A2 SLC44A4 SLC4A5 SLC5A7 SLC6A11 SLC6A2 SLC9A9 SLITRK3 SLN SP140L SP7 SPNS3 SPRR2G SRD5A2 SSTR4 STEAP4 STING1 STMN2 TACR3 TACSTD2 TCF15 TCF23 TCN1 TEKT1 TEKTL1 TEX26 TFF1 TGFBI THBS4 TIPE2 TLX3 TM4SF19 TMPRSS12 TNFAIP6 TNFRSF10C TNFRSF11A TNFRSF9 TREM1 TREML2 TRIM15 TRIM40 TRIM58 TRPC6 TRPM3 TSPYL5 TTC39C TTLL10 UBD UCN UCN3 UNC13D UPK1B VAMP5 VIL1 VNN1 VNN2 VPREB1 VTCN1 VWC2 WFIKKN2 ZC3H12D ZFP42 ZFP57 ZIC1 ZNF106 ZNF154 ZNF177 ZNF217 ZNF300 ZNF471 ZNF492 ZNF518B ZNF560 ZNF582 ZNF98
Column: 41598_2017_14314_MOESM2_ESM.xls-Sheet1-Unnamed_5
Caption: To explore the ccRCC whole-genome promoter DNA methylomes, we analyzed 267 primary ccRCCs and **1**  Dataset 1

Paper: PMC5660223
